Paper: PMC3875406
Gene lists read by software from the paper's tables and supplementary files (Rummagene). Names were converted to human gene symbols, whatever the organism studied; row order is not kept.

Column: v1.xml-Table_1-Protein_Name
Genes (14): APOE C1QB C1QC DNM2 GFAP LXN LYST MOG NIN PRDX3 PRDX6 RAB43 RIDA SIRT2

Column: v1.xml-Table_2-Protein_Name
Genes (7): ALDOA BSN DLG2 FXYD1 GJA1 MBP NASP
